Paper: PMC4767593
Source: Rummagene, which extracts columns of genes from supplementary tables. Genes are given as human symbols even where the study used another organism, and not in the table's order.

Column: NIHMS750468-supplement-3.xlsx-Rearrangements-gene1
Caption: downstream effects of MYB overexpression, we called 13,278 high confidence MYB binding sites (Methods, **Supplementary Table 2**)
Genes (71): TAF13, SAR1B, MCTP1, SNTG1, HBS1L, MCHR2, HUS1B, SPTBN1, LGALS2, SMPDL3A, ZFP37, AGFG1, PITX2, KHDRBS2, ANO3, COL6A6, USP24, MACROD1, ASCC3, SPAG17, TMEM132C, ATXN7L3B, ZNF33B, CCNH, CYBRD1, MYB, DEPDC1, PRKN, CDH18, B3GAT2, CD80, ALMS1, PDCD1LG2, AHI1, ZNF644, AMY1B, SHOX, LARP1B, BLTP3B, LINGO2, SLC24A2, OR6K6, NFIB, KLHL3, MBD5, RUNDC3A, PIK3R1, TAX1BP1, VDAC1, ADGRB3, GBE1, CD2, LMX1A, CDH12, TGFBR3, ICE1, GALR1, EPHA7, MGAM, PPP2R2A, TRIO, SLC2A12, CD180, DRP2, SLC2A13, ASNS, KCNT2, FAM114A1, TBC1D12, PELO, ZMYM4

Column: NIHMS750468-supplement-3.xlsx-Rearrangements-gene2
Caption: downstream effects of MYB overexpression, we called 13,278 high confidence MYB binding sites (Methods, **Supplementary Table 2**)
Genes (72): SMARCA2, HBS1L, CAND1, DIO2, MON2, TRPM3, EFNA5, TSPYL5, SH3BGRL, MAGEC2, CSMD3, UNC13B, MBD5, NLGN4X, TLE4, MYB, HAO2, RAD51B, PTPRR, CAPZA3, FSCB, TP53TG3B, FLRT2, DAB2, PDE7B, KLHL1, RIMS1, COG5, NOS1, EIF2S3, SMAP1, SPAG17, TDRD3, SLC24A2, F9, SALL3, FAT3, CDH18, FXYD6, ADGRB3, MALT1, AQP9, ZNF770, NDRG3, THOC2, RALYL, OR9Q1, CCNG1, SP140L, TRIM64B, NFIB, ITGAE, FNDC1, GABRA1, NF1, ASMT, SEPTIN12, MSL3, EYS, GABRB2, VPS13B, AVPR1A, RIC1, SNCAIP, ZZEF1, CYB5D2, WDR44, TRPM7, KCNT2, ATRNL1, SRC, FMO3

Column: NIHMS750468-supplement-6.xlsx-MYB_TF_putative_targets-Gene
Caption: out of 9 grade 3 tumors, but none of the lower grade tumors examined (**Supplementary Table 5**)
Genes (432): CHUK, TBX1, MCF2L, TCF7L1, HGF, BMP15, UBE3A, TFB2M, NOL11, ATXN7, MTF2, DLX2, CCPG1, FOS, PCBD1, SOX4, PKNOX1, LGR4, MEF2C, HMGN5, SKIC8, TFDP1, NAA15, ELF1, PPP1R12A, CCNC, ZNF281, HNRNPD, PHIP, ZNF148, E2F3, BMP6, ARNT2, TAF7, CCNE1, ZBTB38, NR2C2, CDK7, PIM2, PAF1, CDH13, PIK3R1, YWHAH, SPEN, IGF1, ATF6, TAF8, SOX12, HMGB2, SERTAD3, STAT4, DDIT3, ILF3, NCOA2, RIGI, SUPT4H1, CAND1, TBX3, VGLL2, RARB, GPBP1, NR1D2, GRHL3, IFT74, MYBL1, DDX41, JUN, MEF2D, TBL1X, EPAS1, SOX8, EIF2AK3, COPS5, TFAM, BRD4, PSMC5, TAF4, DDX17, PPP3CA, PARP1, KLF4, AKIRIN2, CCNH, PICALM, ZNF462, ID2, TCF4, SMARCA2, CCNT1, NANOG, SMARCC1, GPBP1L1, ZNF423, MYB, HDAC4, RNF4, ETV1, SREBF1, MET, ZNF326, CCN1, FZD1, CREB1, PPARGC1A, CREB3L4, NACA, CAPN3, TCF12, RNF14, THRB, SOX5, RNF6, CREB5, OSR1, E2F8, NUP62, SMAD7, BAMBI, LMNA, FADD, LRP5, RNF111, F2RL1, GSK3B, NFATC1, CDK5RAP3, BMP7, MEF2A, NFAT5, BRCA2, MAPK1, KLF2, PPARG, DDX5, ATF7IP, GABPB1, PBX4, DNM2, DRD2, RPS27A, SS18L1, BCL11B, INSIG2, CEP290, PCBD2, KDM1A, RUNX1, MAZ, GREM1, HMGB1, ELF2, NR4A2, NKX2-3, BCLAF1, CITED2, MED1, SMAD5, NFIB, MED4, ETS1, PSRC1, NR2F1, UBA52, MRTFA, ASXL1, CRTC1, NFIA, ELF3, EBF3, ZNF398, NFYB, CHEK2, PPARD, BTRC, MRTFB, FZD8, KDM5A, RBM14, ATF1, NPAS2, KPNA6, LMO2, RET, NFE2L2, CRLF3, ZBTB17, FOXO3, CXXC1, HAS3, NAA16, ITGA6, ZSCAN21, SOX9, EBF1, RBM15, SETD3, FGFR2, FZD7, KDM6B, TCF7L2, EGR1, BCL9L, BRCA1, ID4, LRP6, MAPK9, TET3, TP53BP1, LEF1, SSBP3, CKAP2, MED16, SLC11A1, CTNNB1, SMAD3, KLF6, GABPB2, GATA3, TRIM28, PSIP1, NFYA, BCL11A, FOXJ3, SOX6, TCEA1, RARA, VEGFA, TBX19, RGMB, MED30, NCOA1, LUM, PCID2, MYCN, NCK2, GTF2H1, ETS2, EPC1, SUPT3H, MMS19, NFKBIA, TP73, SERTAD1, FOXK1, TRIP4, ABLIM2, TAF15, SRF, DAB2, SRA1, TEAD3, NR2F2, HMGN3, SMARCB1, NPNT, APP, WT1, STAT3, BMAL1, IKZF2, TNFRSF1A, CBFA2T2, RBL1, RIPK2, TFAP2A, HMGA1, PRKD2, JAG1, ITGB1BP1, TBX5, SMARCA4, RB1, TLR2, UBC, NFIX, ACVR1, CD40, NFATC4, NEUROG1, STAT1, DAB2IP, IRF6, CAPRIN2, TAF9, TP63, USP16, BCL10, SKI, FGF2, RTRAF, THRAP3, ZNF750, ASPH, TRIM24, SNW1, ITGA8, NFKB1, HMGA2, KLF5, DCAF6, SMAD4, TFDP2, HES1, ROR2, ZMIZ2, NIF3L1, CDH1, CREBL2, ATXN1, TET1, MYSM1, OVOL2, GLI3, INO80, SREBF2, NFYC, TBXT, RPS6KA1, INSIG1, FAM170A, RPS6KA5, USP22, HEXB, SS18, ESRRA, DVL2, MAML3, TBP, RSF1, RHOG, LYL1, PAX8, ACVR1B, MAP2K3, RREB1, RNF10, ZFP90, KAT5, TLX1, HNRNPK, SP3, HIPK2, PPP3CB, PATZ1, WNT5A, NOBOX, CDK5RAP2, PAX3, IKBKB, MED25, MAPK14, ANKRD49, ATMIN, PPM1A, FHL2, FZD4, UBB, PAX9, BLM, MYC, HMBOX1, MITF, EGFR, SOX11, MAFB, YAP1, CDC73, DLL1, CIITA, STAT5A, PROX1, NPAS3, BRPF1, HNF1A, MAML1, NOTCH1, KDM3A, PDGFB, WWTR1, CDKN1C, TGFB1, ETV5, SIX1, COL1A1, ARHGEF2, KLF12, TBL1XR1, MORF4L2, CREB3L2, EHF, NUFIP1, TFAP2C, TOPORS, DHX33, EN1, CITED4, PTGES2, CALCOCO1, PLAGL1, MYO6, TADA3, TMX1, FOXJ2, LPIN2, BCL9, SMAD1, CEBPA, MAPRE3, MAVS, ARID3A, FOXC1, RXRA, KLF7, BAZ1B, REST, HEY1, SAFB, PAX1, GLIS1, DLX5, PHF5A, MED21, HDAC5, HRAS, EBF2, SIRT1, ARID1A, GABPA, ILF2, ING2, MAML2, SERPINF2
